Paper: PMC7731562
Source: Rummagene, which extracts columns of genes from supplementary tables. Genes are given as human symbols even where the study used another organism, and not in the table's order.

Column: 13023_2020_Article_1634.nxml--Gene
Caption: affected individuals, their healthy parents, and their unaffected siblings (in families: 3, 7, 8, 1**2**)  LCA genes variants identified in Polish PatientsProteinCEP290LRATGUCY2DRPGRIP1RPE65NMNAT1CRB1CRX
Genes (8): CEP290 CRB1 CRX GUCY2D LRAT NMNAT1 RPE65 RPGRIP1

Column: 13023_2020_1634_MOESM1_ESM.docx-0-Gene_symbol
Caption: of altered alleles with Sanger sequencing of the appropriate genes fragments was performed in **1**  Additional file 1. Material 1. Primer pairs and size of PCR products used for Sanger sequencing in this study
Genes (6): CEP290 CRX GUCY2D NMNAT1 RPE65 RPGRIP1
